Paper: PMC11651320
Source: Rummagene, which extracts columns of genes from supplementary tables. Genes are given as human symbols even where the study used another organism, and not in the table's order.

Column: Supplementary_material-Suppl.1-s1.docx-2-Abbreviations_in_Suppl_3
Genes (22): BMP7, CCR8, CTSG, DLK1, DPP4, EGF, EZH2, FGF10, HDAC9, HGF, KLF5, LDLR, PDF, PFKFB3, PTEN, SLC5A2, SMARCA4, STAT3, SYK, VEGFA, WNT5A, XBP1
